Paper: PMC3838802
Gene lists read by software from the paper's tables and supplementary files (Rummagene). Names were converted to human gene symbols, whatever the organism studied; row order is not kept.

Column: GRP2013-675429.nxml--Subunit
Caption: of PP2A for B55 subunits which can be reversed by phosphorylation at Tyr307 [10] (**Table 1**)  Nomenclature of subunits of PP2A and the subcellular distributionAPPP2R1BBPPP2R2BPPP2R2CPPP2R2DB′PPP2R5BPPP2R5CPPP2R5DPPP2R5EB′′PPP2R3BPPP2R3CB′′′STRN3CPPP2CB
Genes (12): PPP2CB PPP2R1B PPP2R2B PPP2R2C PPP2R2D PPP2R3B PPP2R3C PPP2R5B PPP2R5C PPP2R5D PPP2R5E STRN3
